Paper: PMC4873755
Source: Rummagene, which extracts columns of genes from supplementary tables. Genes are given as human symbols even where the study used another organism, and not in the table's order.

Column: srep26200.nxml--Symbol
Caption: these cell cycle related genes was predominantly enhanced by Haemonchus infection in CHB. As **Table 3**  100 cell-cycle related genes significantly affected by Haemonchus contortus infection in the resistant breed (CHB)ANLNAURKBBLMBMP2BRCA1BUB1BCASC5CCNA2CCNB3CCND2CDC2CDC20CDC25BCDC6CDCA2CDCA3CDCA8CENPECENPLCENPNCENPTCENPWCEP55CHAF1ACKAP2CKS2CLSPNDLGAP5DTYMKE2F2E2F8EPS8ERCC6LESCO2FAM83DFANCD2FBXO5FEN1FOXM1GINS1HELLSHJURPKIAA0101KIF15KIF18AKIF20AKIF22KIF23KIF2CKIFC1KNSTRNKNTC1KPNA2MAD2L1MCM10MCM3MCM4MCM5MCM6MELKMIS18BP1MKI67MYBMYBL2NCAPGNCAPG2NDC80NEK2NUF2ORC1PBKPCNAPDPNPLK4POLE2PRC1RAD51RANRBL1RBM38RRM2SEPT11SFNSMC2SPAG5SPC24SPDL1TICRRTPX2TRIM36TTKTUBA4AUBE2CUHRF1
Genes (41): ITGB7, VEGFA, COL6A3, FN1, COL1A2, OLFML2B, CFP, ITGA11, PDGFA, COL6A5, ALPL, FGA, COL12A1, COL5A2, PXDN, SERPINB5, COL6A2, LTBP1, COL6A1, ALB, SERPINE2, POSTN, MMP11, MMP2, PLOD2, TGFBI, F3, BMP2, COL3A1, CPXM2, FBN2, NAV2, COL5A1, COL1A1, APLP1, FBLN1, MMP14, TNC, MMP1, SDC2, SDC4

Column: srep26200.nxml--Gene_symbol
Genes (93): NCAPG2, CENPN, BRCA1, PLK4, PCNA, MKI67, KIF18A, RRM2, KIF22, DLGAP5, AURKB, UBE2C, CCND2, CKAP2, GINS1, POLE2, CENPE, SEPTIN11, KIF15, DTYMK, KNL1, CCNA2, CDC20, BLM, NUF2, SPAG5, PRC1, PCLAF, NDC80, CENPT, TUBA4A, CENPL, EPS8, ANLN, CLSPN, MCM5, RBL1, CHAF1A, ORC1, SACK1D, CDCA8, MCM6, UHRF1, FBXO5, SPC24, TICRR, FEN1, MAD2L1, KIF20A, SMC2, KNSTRN, CENPW, BUB1B, PDPN, PBK, CCNB3, CDC6, CKS2, MCM10, MYBL2, TRIM36, RAD51, RBM38, CDCA3, KNTC1, TPX2, KIF23, TTK, MCM4, FOXM1, ESCO2, HJURP, NCAPG, MIS18BP1, MYB, NEK2, RAN, MCM3, FANCD2, KIF2C, E2F2, SFN, CDC25B, CEP55, ERCC6L, E2F8, MELK, KPNA2, BMP2, SPDL1, KIFC1, HELLS, CDCA2

Column: srep26200-s1.xls-CHB-Unnamed_2
Caption: Supplementary Information
Genes (581): KIF22, SERPINB5, UNC5CL, TTC12, MEGF8, KLF15, LOXL4, CBLN3, KRT15, FN1, IFIT2, APLP1, TSC22D4, CALD1, PLXNC1, RDH10, RAB26, CORO2B, CCNG1, C5, MCM10, STIL, CARTPT, SHCBP1, EPS8, FAM174B, PARM1, TYMS, ANKS6, DENND2B, CD14, ZNF692, MAN2C1, FAM20C, PDPN, FABP3, BAMBI, RAP1GAP, AREG, LTBP1, WDHD1, BIN1, ALS2, TBKBP1, TCEA3, TCAF2, CLSPN, IL17RB, RGCC, CDCA8, FOXM1, FANCD2, CELSR1, HCLS1, SLC7A8, MAP2, PRC1, BLM, ALOX5AP, BCKDHB, TEX15, NCAPG2, GMPR, MIB2, SEMA7A, PABPC4, KRT7, RARRES1, MBOAT4, TFF2, MCM6, NCAPH, PDLIM4, NUF2, ACSS2, ALPL, DTX3L, BRCA1, MYBL2, HNF4G, CLIC2, PLA2G1B, DTYMK, PKLR, CNRIP1, WIPF1, ERO1B, TRIM36, RAB11FIP2, ABTB2, RFX6, ZNF358, UBE2C, INPP5D, PIK3R5, CXCL12, THBD, CRELD1, TANGO2, UGDH, NOXA1, RAD51, ESCO2, CYTIP, FBP2, ENDOD1, SLC23A1, RAP1GDS1, KIF18A, ZFPM1, RET, MKRN2, FCMR, CD177, BMPR1B, DDIAS, BMP3, ASGR2, KIT, SPC24, NUAK2, RCN1, MRPL22, APOA1, F5, ANGPTL3, FAM107B, MMP2, CORO1A, HPCAL1, SIX5, MINDY1, AOC1, RAB17, SMAD9, LIPH, IRX3, PRKAG2, SLC25A24, OAF, MAD2L1, FAM229B, NRCAM, SLC6A6, PNKD, ME3, IFIT5, RGS1, CNN2, PDE4B, CDC6, TMEM164, GRK5, CDCA7, TMEM171, MCM4, IL2RB, LCP1, GALNT1, FADS3, ARHGEF28, MUC2, IL20RA, AHCYL2, SLC1A3, KRT23, SPDEF, SFN, LBH, CELA1, TTK, NCKAP1L, ISL1, CCND2, AURKB, CDH16, C1S, ATP4A, RALGAPA2, DLGAP5, EMP1, FOXO3, SMAD6, GNG5B, RESP18, IFT172, MKI67, DYNC1I1, GNG13, ARSG, SH2D6, SLC28A1, BKGD, ENOSF1, AOX1, LY6E, PFKFB3, FCSK, SLC26A9, SPDL1, TRPM5, HDAC5, NAV2, ECHDC3, STK38, COL6A1, OSMR, ENPP3, EIF2AK2, SIGLEC1, CCKBR, SH3GLB2, LMO4, DNAJC9, CDH17, ATP2A3, POLR1D, A4GALT, ALB, BMP2, FABP7, DEGS2, HKDC1, CKAP2, FBN2, DDC, SASH3, FOXO4, SLCO4A1, CKS2, SHANK2, PCLAF, FEN1, YIPF1, FBXO5, UHRF1, SLC16A1, GSTA1, F3, MAGIX, CLCA1, PLK4, SLC43A3, DESI1, PALM3, TGFBI, PDK2, FAM222B, ADHFE1, FAM20A, TBXAS1, LDHD, COL5A2, PCNA, NEXN, ADAMDEC1, MYCBPAP, PGC, FBLN1, RBM38, SPSB1, PTPRN, KCTD18, MOCS1, CAPG, ASF1B, RGL3, MCM5, GINS1, ALS2CL, SGK2, CDO1, TP53I13, LRG1, SPTBN5, ITGB7, FCGRT, MICAL2, FGGY, KIF2C, SLC25A4, FNBP1, S100A10, WIPF3, AVPI1, TAMALIN, APPL2, IP6K2, SUSD1, POU2F3, RGMB, CACNA1A, CDC42EP1, DDX39A, FAM81A, RBL1, ST6GALNAC1, POU2AF3, CALCOCO1, PROS1, HNF1B, DMPK, SKAP2, CCDC8, COL1A1, ACKR3, MPPE1, QPCTL, ANLN, RSAD2, DDO, BARX2, WNK4, TPM4, MELK, CENPT, EPHX2, HJURP, CENPL, ADCY3, CA13, GLI2, POSTN, DDAH2, ZNF395, KCNK2, SOCS3, C1R, KIF23, ADRA2A, CDCA2, SSTR1, QSOX1, KRT10, VEGFA, TMEM229B, ABCC8, IGF1R, ANP32E, SACK1D, CHDH, WDFY4, ALOX5, TM4SF4, ADAM19, FAM217A, SLC2A1, SLAMF6, SEPTIN11, SLC1A4, STIM1, TCF19, PXMP2, CLDN2, LPCAT2, PLAU, EPN3, AKR7A2, CDKL2, CD27, RAP1GAP2, SCGN, CENPE, ANGPT4, KNTC1, CHAF1A, COL3A1, SEC16B, DCK, MMP14, KIFC1, SLC29A1, RNF123, ACSL1, COL5A1, KNSTRN, PECR, VCL, CDC20, SDC4, GRB7, KPNA2, EPOR, ERCC6L, SCTR, NEIL2, CFI, RUSF1, KIF20A, SLA, CENPW, PIK3C2G, MYB, C7, MSMB, HSF2BP, BLTP3B, PLEKHA2, PTPRU, E2F2, CELF3, VAV1, PDIA2, AVIL, E2F8, RORC, CHST4, VEGFB, ATP7B, TPX2, KIFC3, ACSM3, FAM111B, VIL1, DUSP4, NUPR1, CDC25B, KCNJ16, TSC22D3, TICRR, BHLHE40, DTNB, ESRRB, APBB1IP, SLC43A1, UBTD1, SH2D7, AGAP3, SLC1A2, BNIPL, RND2, KNL1, SNTA1, PHYHD1, COL12A1, POU2AF2, SLC16A9, SH3KBP1, LDHA, ITGA11, TK1, MMP1, RAN, GZMB, SLC27A1, EVI2B, MGST1, ASRGL1, PAQR8, PTGS1, KIF15, RBPMS2, ST3GAL1, GRB10, LMNB2, MMP11, MEGF11, DOCK2, PBK, NRP2, MIS18BP1, KCNE2, POLE2, PNOC, CPXM2, FYB1, ARFGEF3, DIRAS3, ATAD5, EPHB2, ANKRD24, RAB27A, ADAM28, TNNI3, NDC80, SLC26A7, MYO19, CTDSPL, PPP1R1A, IRAG2, OLFML2B, HCN2, MAP4K1, CCNA2, PRDM1, ORC1, CKAP2L, IFTAP, SCG5, DSE, RCAN1, SYNE2, GCNT1, ESRRG, RRM2, PAPLN, GGT7, COL6A2, COL1A2, FGA, PRDM16, NEK2, PIK3CG, TNFRSF12A, TUBA4A, NCAPG, PSD, GHRL, SAMHD1, GCAT, CENPN, PFKM, INPP5B, CPT1B, CEP55, C4A, ACACB, BIRC5, FOXA2, HMMR, ATAD2, SLC16A7, SLC4A2, CXCR6, SDC2, HELLS, MXD1, SPAG5, INPP5K, MXRA5, ARHGAP24, SCN5A, COQ8A, C1orf116, CFP, F13A1, DIAPH3, MCFD2, LMNB1, CCNB3, MCM3, KIAA1958, EIF4EBP1, GZMA, PTGR1, BAZ1A, SAMD9, PROM2, APOD, SIL1, STX12, KCNQ1, PCDH20, SAP25, ACSL4, SAMSN1, IDH2, BUB1B, SMC2, PLOD2, ZNF710, PROCR, SYCP3, ABCA6, ARMH1, AGTRAP, GPR183, WDR17, HRH2, GPD1L, PC, PDE4A, COL6A3, PXDN, PDGFA, EPB41L4A, HSD11B1, CDCA3, KANK4, FGD3, SERPINE2

Column: srep26200-s1.xls-CS-Unnamed_2
Caption: Supplementary Information
Genes (24): COL6A5, ABCA2, MYL9, MZB1, SLC2A3, IL33R, CNN1, MCTP1, TH, CFTR, CDH26, SRGN, CD163, NOX5, CCL7, POU2AF1, SYNM, GGT5, FCER1A, TNC, TPM2, ST3GAL4, TTR, ALOX15

Column: srep26200-s1.xls-Primer_sequences-Manuscript_title_Possible_mechanisms_of_host_resistance_to_Haemonchus_contortus_infection_in_sheep_breeds_native_to_the_Canary_Islands
Caption: Supplementary Information
Genes (6): CFI, IL5, GHRL, CXCR6, TFF2, MMP1
